Paper: PMC5829054
Source: Rummagene, which extracts columns of genes from supplementary tables. Genes are given as human symbols even where the study used another organism, and not in the table's order.

Column: fnagi-10-00041.nxml--Ortholog_of_target_gene
Caption: In-silico analysis was performed to understand the functions of miR-455-**3**  Predictive/validated gene targets of miR-455-3p involved in ADNGFUSP25PDRG1SMAD4UBQLN1APPSMAD2TP73VAMP2HSPBAP1NRXN1
Genes (11): APP HSPBAP1 NGF NRXN1 PDRG1 SMAD2 SMAD4 TP73 UBQLN1 USP25 VAMP2
